Paper: PMC13711261
Source: Rummagene, which extracts columns of genes from supplementary tables. Genes are given as human symbols even where the study used another organism, and not in the table's order.

Column: v1.xml-Table_2-Node; Table1.docx-0-Node; Table1.docx-1-Item; Table1.docx-2-Node; Table1.docx-7-Node; and 3 more
Genes (8): ANXA2, ANXA7, ANXA8, ANXA3, ANXA1, ANXA4, ANXA5, ANXA6

Column: Table1.docx-4-Node
Genes (7): ANXA3, ANXA4, ANXA7, ANXA2, ANXA6, ANXA8, ANXA1
